Paper: PMC11176256
Gene lists read by software from the paper's tables and supplementary files (Rummagene). Names were converted to human gene symbols, whatever the organism studied; row order is not kept.

Column: JEM_20232066_TableS6.docx-0-Primers
Genes (12): CXCL8, HPRT1, IFI27, IFI44L, IFIT1, IFNB1, IL6, ISG15, OAS1, RSAD2, TNF, UNC93B1
